Paper: PMC3254599
Gene lists read by software from the paper's tables and supplementary files (Rummagene). Names were converted to human gene symbols, whatever the organism studied; row order is not kept.

Column: v1.xml-Table_1-Gene_Symbol
Genes (9): MBD4, MUTYH, NEIL1, NEIL2, NEIL3, OGG1, SMUG1, TDG, UNG

Column: v1.xml-Table_2-Gene_Symbol
Genes (5): LIG3, PARP1, POLB, POLL, XRCC1
